Paper: PMC7198033
Gene lists read by software from the paper's tables and supplementary files (Rummagene). Names were converted to human gene symbols, whatever the organism studied; row order is not kept.

Column: 1415-4757-GMB-43-1-s1-e20190066.nxml--Gene
Caption: with genome stability and will be explored in more detail in the next sections. **Table 3**  DNA repair genes considered biomarkers* of GBM susceptility and/or progressionMGMTAPNGHJURPDDB2BRCA2BRIP1XRCC3EXO1NEIL3MSH6
Genes (10): DDB2, MGMT, XRCC3, NEIL3, HJURP, BRCA2, EXO1, MPG, BRIP1, MSH6
